Paper: PMC11981610
Source: Rummagene, which extracts columns of genes from supplementary tables. Genes are given as human symbols even where the study used another organism, and not in the table's order.

Column: elife-102658-supp1.xlsx-Sheet1-Unnamed_9
Genes (16): DNAJB5 DNAJC18 DNAJB1 DNAJB8 DNAJB9 DNAJB13 DNAJB7 DNAJB14 DNAJB2 DNAJA2 DNAJB11 DNAJB4 DNAJB6 DNAJC21 DNAJB12 DNAJC14
